Paper: PMC8252845 (part 37 of 57)
Gene lists read by software from the paper's tables and supplementary files (Rummagene). Names were converted to human gene symbols, whatever the organism studied; row order is not kept.

Column: mmc5.xlsx-TotalGO-Unnamed_315
Caption: Multimedia component 5
Genes (212): SNCA, HDAC6, DEDD, WASF3, SKI, MRE11, IGF1, IKBKB, PA2G4, MAP2K3, RPS7, MAPK9, SLC1A2, HIPK1, DAXX, GRM4, CBL, MUC1, CDC14A, FGFR1, HK2, NR1I2, CD44, ATAD2, WNT3A, HSPA1B, FGA, PTP4A3, MEN1, IFIT2, BDNF, IL25, ADAM9, SH2B1, EIF4G1, IFNB1, AGPAT2, TRIM24, UBE2A, DKK2, CD40, PRKAA1, SPHK1, FLOT1, RASSF2, MAP3K9, FLI1, RUNX2, ZFPM2, SETD2, LGR4, S100A9, RXRA, LEFTY2, POLE3, PLAG1, NEO1, ZEB2, GSK3B, PRDM1, STAT1, MAP2K7, ATG12, STAT5A, MATR3, IGF1R, ABL1, VEGFC, RAB23, STC2, MSH3, DKK1, SIVA1, PRMT5, MYB, SLC2A1, TP53, PER1, IRS2, ZNF217, JAK3, ZFP36, NOB1, GPD1L, ANXA1, KDM4A, PTGER4, STK11, CDK6, RAC1, ATF6, EDN1, SERPINI1, GALNT7, BACE1, EIF4A1, SRR, CDC7, MRGPRF, TCEAL1, BASP1, REL, HOXA9, GFRA3, MYC, CCN2, PTK2B, CTBP1, PICALM, UBE2N, TACSTD2, CHD4, CDK2, FOXO3, PRKAR1A, KLF4, BCL2, RAB1A, SPDEF, HMGB1, POU2F1, BRCA1, PTPRF, DMTF1, DDR1, ERBIN, RUNX1, TRIM32, BNIP3L, TNFAIP3, PRPS1, TCF7, LAMC2, TNFSF12, SIRT6, AKT2, PIM1, BTG2, PTPN9, DVL1, MXI1, SOD3, NR5A2, PMEPA1, TRAF7, YBX1, JAK1, RASGRP1, RUNX3, RERE, EZH2, ECM1, SUFU, MMP9, DNMT1, GDF5, BCL2L11, BMP2, TP73, PLAUR, CARM1, DPYSL2, CARHSP1, MAP3K12, TRAF6, ERCC2, TAF10, DEFB1, JUN, POLR1H, ULK1, CTNNB1, ELF5, CDKN2A, NPAT, CAPRIN1, AMOT, PPARA, ATF4, E2F6, TIAM1, EN2, DND1, SH3GL2, HIVEP2, SOX2, IRF2, RASSF1, ESR2, BMPR1A, PTGS2, MTA1, SATB2, COL5A1, RBBP8, COL3A1, BMPR2, NKX3-1, NKIRAS2, TOPORS, CCR6, FOXJ3, RHOC, PIK3CB, BMP7, TPM1, SIX2, ZIC3, PPP2R1B, SYK, ITGA11, PAK2

Column: mmc5.xlsx-TotalGO-Unnamed_316
Caption: Multimedia component 5
Genes (210): HSPA8, INHBB, TCF7, LEF1, PEA15, CDC40, AR, CASP3, PBRM1, SFPQ, DNM1L, RNASEL, SYK, WWC1, MMP3, CCDC88A, LZTS1, TBXA2R, RUNX2, CYLD, E2F1, IMPA1, HDAC8, RASSF2, CYP11B2, KLF15, BMPR1A, STAT5A, ATF4, EIF4G1, NR0B1, PRPS1, EIF4A1, APOA5, NOS3, PPIC, ARIH2, EIF4A2, FOXP3, ALDH5A1, ENG, CARM1, AGTR1, ABL2, RARB, CPEB4, LASP1, IFIT2, DNAJB11, PTPN1, TERT, IL6, AKT2, AKT1, HK2, TNFSF11, INPP5F, TCEAL1, NRAS, FKBP1B, LATS2, SP1, FZD7, RTN4, NR1H3, TRAF6, RUNX3, ANAPC1, CREB1, RPS6KA4, XRCC5, PSIP1, RXRA, MALT1, KDM2B, MEF2C, MXI1, GSK3B, DVL1, ZEB1, AGO1, ALPK2, IMPDH1, MMP9, CCNL1, CAV1, TACSTD2, HUWE1, MAP4K4, ACSL4, TGFB2, FOXJ3, BACH1, TNF, KREMEN2, TNIP2, SSRP1, SPRY3, TNFSF13, PICALM, PKNOX1, RPL11, TRIM24, H2AX, LNX2, CDH5, MAGI2, FASLG, CDC25A, HELLS, NR4A3, IRS2, IQGAP1, EIF3A, GSTP1, SLC26A3, FGFR1, EGFR, LIMK1, SPRY1, TNKS2, ACTB, PTPN2, IRF4, LIN28A, FOXO1, MYLK, BMPR2, GCFC2, CHRM1, LGR4, ETS2, MECP2, PER1, NKX3-1, TRIM11, ERCC8, SEMA4D, ANXA1, GLI3, MSC, ABL1, RAB23, NFATC2IP, PPARG, TOB2, PDCD10, STK11, NCAM1, MTOR, AURKB, ATM, HSPG2, NOD2, ANLN, ILK, CHEK1, FGG, SHC1, CBX4, WNT4, STAT1, CAMK2D, POR, DNMT3B, L1CAM, EPHA2, YBX1, ERBB3, MAGEA2, SUZ12, CCR6, KDM4A, NCOA3, TRAK1, LRIF1, CCN2, HDGF, PRKCZ, JARID2, ADCY9, PTEN, MAPK7, GATA3, CDH2, CCNT2, CDC7, FOSL1, PCK1, SRGAP2, IRS1, HMGA2, HNRNPU, NODAL, CD40, DHFR, TCF21, AMFR, NR4A2, PDLIM5, RELA, PTGER4, MCAM, RNF2, BCL2, ZIC3, IRF2, VIM, IFI27, TLR4

Column: mmc5.xlsx-TotalGO-Unnamed_317
Caption: Multimedia component 5
Genes (209): CLU, MCM2, CD276, LGR4, JUNB, ANXA2, PTEN, MEN1, GNAI3, BECN1, S100B, NCOA3, SDC1, PHF14, ADAM9, MTDH, APP, SMAD4, TRAPPC2, PROP1, HUWE1, ENG, BAX, GSTP1, CXCR6, RNASEL, LIN28A, TNFRSF12A, SNCG, MTHFR, MPL, FASLG, MAOA, CRTC1, WWP1, DR1, HDGF, RB1, FBN1, RHO, PMEPA1, SLC26A3, ZNF611, ZFYVE9, BCL11A, ZBTB11, NUMB, BTG2, WT1, BASP1, KDM2B, BACH1, ING4, HMGCR, AMFR, ACTB, TAB2, EXOSC2, MTA2, FMR1, NFATC3, ESR2, INPP5F, TRIM24, FGFR3, CDK16, NTRK3, CTBP1, MRE11, TCF4, MASTL, MACC1, CAMK2G, JAK3, ACVR1B, CSF1R, RGS5, CASP8, PCK1, GATA3, BRD7, ECM1, TIA1, DCUN1D2, FOXJ3, SET, PTCH1, CDKN2A, TNKS2, IFNB1, RPIA, TGFBR1, SIVA1, FOXO1, LPL, IGF2, PLAUR, TTF1, BMPR2, PCGF2, ANG, PGR, PTX3, COPS5, FOXC1, BCL6, ROCK1, RERE, FURIN, GDNF, FOXO4, CIT, FGF8, IRS1, SOX6, LCORL, TNF, PRAP1, ARID4B, REL, DRD1, ABL1, NCOR1, FZD5, JAK2, TGFA, XRCC5, WNK1, IER2, LASP1, ATAD2, SRC, DGUOK, IL12A, POR, SOCS1, PIK3C2A, HIF1A, FGFR1, BMPR1A, PAK2, SEMA4D, PAK1, NKX3-1, TP53INP1, TRPS1, PRKCB, ZNF561, MAFB, CXCL8, TRIM71, CEMIP, HSF2, TRAK1, TAGLN2, POSTN, CAMK2D, DEDD, EDN1, CDH5, RABEP1, TWF1, CD40, AR, IL17A, GPM6B, AGO1, PDE4B, UBE2C, TACC3, NR0B1, STC2, PPIB, PDGFC, UCP2, SPRY2, EGF, IMPDH2, TRAF6, PRDX3, SMARCA4, MTOR, GRB10, PLS1, STK11, BTK, ZEB1, ERBB2, BMP2, NRP2, NCSTN, MAP3K7, NAIP, PRKAA1, GATA6, ID1, RAB1B, MAPK9, CYP11B2, RUNX2, STK4, ELF5, POU2F1, CRKL, RHOA, PTPN11, LDLR, CASP8AP2, MMP9

Column: mmc5.xlsx-TotalGO-Unnamed_318
Caption: Multimedia component 5
Genes (204): NR2E1, ATF4, IFNAR1, YOD1, PPARG, RAD23B, UBE2N, PER1, GRM4, ONECUT2, ING5, BRPF3, NEDD4L, CDC25A, DAXX, MMP9, DAPK3, RAD51, HMGA2, COPS8, FGFR3, RASGRP1, AKT1, TCF21, MUC1, HDAC2, SECISBP2, HNF4A, VCAN, VDAC1, EI24, GDF5, AR, ACVR1B, EIF4A2, CARD11, BAX, GNA13, INHBB, TNFSF11, FOXG1, MTOR, RUNX3, FOXP3, HDAC6, KIT, STAT5B, APAF1, AXL, HIPK3, TLR7, MBNL2, FOXC1, RASSF2, CCR6, PPP1CC, BMPR1A, TGFBR1, MEF2C, PKNOX1, EZH2, NTF3, HIVEP2, OSTF1, SLITRK1, PCK1, SMAD4, GREM1, PKIA, YBX1, RPTOR, AGO1, CCR1, CBLB, CYLD, CEMIP, MEN1, PGR, CASR, RFX6, TIAM1, FGFR2, PTGS2, RXRA, PBX3, DMTF1, PRMT5, SMAD5, PRKCH, ID1, IL13, PRKAA1, TET1, FBN1, CD276, BAMBI, HTR1B, FSCN1, TOPORS, MAOA, ACSL1, ABL1, CTNNB1, BGLAP, COL3A1, CCDC88A, LOXL2, JUNB, NOB1, TAF9B, MEF2A, PRKAR1A, HOXB3, DHFR, IFNB1, DYRK1A, ATM, IL17A, DOCK3, HDGF, ZNF248, HIF1A, SET, PAK4, JAK2, PDGFB, PRDM1, PLK1, REL, SNCA, FOXP1, BRD7, GATA3, FZD5, DLC1, MAFB, TGFBI, S1PR1, SMURF1, PRKACB, HK2, HOXA10, ADAR, PURA, MAPK9, MAP3K9, FGF8, ZBTB11, SDC1, PRP4K, MECP2, FOSL1, GCSAM, ZIC3, METTL3, SMARCD1, PTEN, WNT7A, FCGR2B, HOXD8, TCEAL1, CDKN2A, BMAL1, FXN, FOXO3, NCOR2, MRE11, COL5A1, HMGB2, ZEB2, KDM4A, SMAD3, SIRT7, CD40, LEF1, TGM2, STAT1, ATF6, SDC4, PTK2, NPC1, CAPN6, ATF3, ANXA2, PKN2, ICOSLG, IKBKB, SYCP1, MITF, PIM1, CASP3, HMGA1, NCOA3, SIRT6, FOXO1, ADCY6, IMPDH1, STOML2, NID1, CARM1, TFF1, PAX6, ANXA1, FGFR1

Column: mmc5.xlsx-TotalGO-Unnamed_319
Caption: Multimedia component 5
Genes (201): CCL20, STAT6, LIN28B, ADAR, KMT5A, JUN, RXRA, PLAG1, EGF, PKNOX1, DDIT4, DKK3, CCN2, HIPK1, EZH2, CD40, ARHGEF2, NODAL, HPGD, KREMEN2, CDC7, MSH3, PPM1A, PDCD10, PRKAA1, HMGB1, VEGFA, ZBTB11, SIRT6, ITGB3, FGG, MAGI2, CTNND1, BCL11A, RAD51, PTP4A3, DUSP2, PRKCB, MEF2A, COL4A1, ATG5, ABL1, EIF4A2, CTNNBIP1, PBX3, SMC1A, MEF2C, SMARCA4, FOXO1, AMFR, SMAD3, BAMBI, ZNF561, SOD3, TIMP3, COPS5, NF1, ATG12, RAB15, TGFA, MECP2, HSPA1B, PBRM1, ZEB1, PITX1, DOCK5, LAMC2, YBX1, MITF, CDH5, REST, HMGCR, CYP7B1, FSTL1, MAFB, FASLG, NFIB, DAXX, ING5, RORC, MYB, UBE2N, SPRED1, CDC42, HSPA8, MUC1, BRCA1, ELF4, TLR7, TP53INP1, DIO1, CARM1, PTPN11, RNASEL, JAK2, STAT5B, PDGFC, PTEN, ZNRF3, IFNB1, AIP, BMPR1A, CTHRC1, KDM4A, RAX, GLI3, TFAP2A, TNFRSF12A, CLU, RABEP1, NKX3-1, AGO4, MMP9, ERCC2, DKK1, DMD, SUZ12, HNRNPA1, FLOT1, TP53, TOMM20, RUNX3, EDN1, PSME3, MPL, RBBP4, SPP1, PRKD1, CAMK2D, RPS7, KLF15, SIVA1, ABL2, PTK2B, SIAH1, HSPG2, TNF, STK4, CEBPB, PPARG, RPL11, RHOBTB1, NET1, GAS1, SET, HLA-G, CDH2, NR1H4, RHOA, TAF9B, AKT1, CASR, JAZF1, UGT2B15, ACVR1B, DEFB4A, MET, NR2E1, MAP3K12, HSF2, CTBP1, ATG7, YOD1, ANGPTL4, NCOA3, ILF3, ZNF652, COL3A1, HIF1A, MALT1, SPRY4, MYD88, GNAI2, EIF3A, PIKFYVE, ZFPM2, PSMD9, AGO1, ONECUT2, CD44, ATF6, PRKCD, POLR1H, TRAF3, LCOR, DAPK1, NCOR2, PIM3, TDG, VAV3, BMPR2, HDAC8, MTDH, MAP3K1, SEMA4D, SOD1, EXOSC2, PIK3CD, ARID1A, STAT5A, DKK2

Column: mmc5.xlsx-TotalGO-Unnamed_320
Caption: Multimedia component 5
Genes (196): NKX3-1, INPP5F, TRIM24, IL17A, TGFBR2, TACSTD2, PTK2, MTA1, BMF, POU2F1, MAFB, PDIA3, TLR4, SRR, CCN2, RARB, TLR7, FOXG1, SP1, ESR1, CARM1, MEN1, ADAM9, CTBP1, ARHGEF2, CLOCK, PDGFA, EGLN1, COPS6, CASP3, MITF, ABL1, RAB13, TMED7, SRF, SNCA, PBX3, IRF4, KLK6, CDC14A, CBX4, TET1, BASP1, MEF2D, JARID2, RBBP4, HSPA1B, CREBZF, XPA, SDC4, AMOT, SND1, ARL15, TERF1, MYLIP, RELA, LRRFIP1, MAP3K12, EIF4G1, E2F1, ADAR, TRPS1, ATG4C, IGFBP3, PSME3, MXI1, LRIF1, CCND3, FEN1, IRF7, PIK3CB, PICALM, KLF4, SRGAP1, CKB, ECM1, RDX, TFAP2A, ITGA5, CA2, SMAD5, WWC1, RPS7, HDAC1, AKT1, ROBO1, TFAM, HMGB2, RASSF2, CCN5, MTPN, PATZ1, ATAD2, SMARCA4, MET, ABCC2, CPEB4, IRS2, SOX2, FGF7, SHC1, TNF, PROP1, NKIRAS2, ARID1A, SIX2, PRPS1, CREB1, MYB, KIT, ARID2, S1PR1, FUT8, ZNRF3, MEPE, QKI, ESRRA, PSAP, ACTR2, HOXD8, CD40, PEA15, CDC42, PTPN11, TP53BP2, S100B, GATA6, BIRC5, LOXL2, ZFPM2, TET2, RAPGEF2, PKNOX1, TP73, RNF123, ZEB2, SLC11A2, RAD23B, ILF2, SOX6, RPS6KA4, VIM, SYNCRIP, CTNNB1, EPHA2, FSTL1, RAD51, ABCA1, PPM1A, RHOA, EIF4A2, FGFR1, FASLG, DNM1L, CRKL, STAT5A, HMGCR, SERPINI1, MAPK7, ACSL1, DDAH1, RICTOR, CHD9, GPM6B, SPRED1, ADAMTS6, COX18, PPP1R10, RTN4, PTPN2, RPL11, GCFC2, FOXO1, ROCK1, PDCD4, CRTC1, FOXJ3, KDM4A, TNFRSF12A, TCF7, PDGFC, RORC, YBX1, TNIP2, YAP1, NFIA, CCNT2, AKT2, DAB2, KREMEN2, LATS2, IKBKE, SYK, VDAC1, PRDM1, THRB

Column: mmc5.xlsx-TotalGO-Unnamed_321
Caption: Multimedia component 5
Genes (205): CACNA1C, SMAD1, IARS1, UBE2N, WT1, PRDX6, MAP3K9, PLAU, ZNF248, DDR1, CDKN2B, MTOR, QKI, MEF2A, SYK, PPARA, KLF4, TRIM11, VEZT, CSF1, LDLR, CCL7, CDC40, EZH2, PIK3R1, CDK1, SHC1, SH2B1, CAPN6, SIRT6, TFF1, SIRT7, MXD1, SLC2A1, SETDB1, CSNK1A1, STC2, ADAMTS9, RAN, CD226, ABL1, SMN1, UCP2, STK4, PRKCZ, DPYSL2, RERE, PRKDC, HNF4G, TAF10, SOCS6, NFATC2IP, CDX2, BCL2L11, INSIG1, CAV1, PRKCH, NEDD4L, FASN, JUN, COL3A1, TET2, TNIP2, IGFBP3, REST, CYP11B2, TLR3, TFAP2A, FOXJ3, KIT, SNX6, PRKAA1, ANXA1, HUWE1, UHRF1, GDF5, HDAC9, ROBO1, HELLS, PIK3CG, TCEAL1, BNIP3, JAK2, RUNX1, FSTL1, BCL6, ACSL4, DR1, PCBP1, VAV3, IRS2, PPM1A, ENG, NR4A2, GNA13, PSAP, RAD51, FMR1, SP7, NCOR2, BNIP2, ZIC3, ILF2, IRF4, SRC, EIF3A, YOD1, RHOA, HIPK3, BAX, JARID2, PTCH1, COL5A2, FADD, HIF1AN, TSPAN1, IFNGR1, YBX1, ID1, RHOC, PBX3, HDAC6, ZNF493, TRAF6, ERN1, MAPK9, CASP8, RELA, CCN1, TCF21, DOCK1, TP53INP1, TNFRSF11A, MPL, ITGA5, DUSP2, CHD4, MAD2L1, PRKCB, ZFPM2, NET1, VEGFC, MAF, NR3C2, DEFB4B, ATG5, PTK2, DEDD, SET, ZFYVE9, DICER1, MTDH, AR, NBN, NTRK3, NR1I2, LIN28A, SCAI, RYR3, ING4, NPC1, WNT4, DUSP10, TP73, JAK3, MAFB, FOXO1, CASP3, STK40, SOD2, BMP7, HDAC1, ACTG1, DLL1, MMP1, SIRPA, ARID4B, TRADD, DYRK2, HMGB1, BID, CEBPB, S100B, HMGA1, SPRY2, MYO10, RHOBTB1, PAX3, WNT1, RET, MRE11, NKX3-1, RAB11FIP1, TRIM24, BMPR1A, PPP2R1B, BRMS1, ERBB2, CCNL1, FANCA, SMAD4, PITX1, RUNX2, IL6R, SREBF1

Column: mmc5.xlsx-TotalGO-Unnamed_322
Caption: Multimedia component 5
Genes (195): PRDM1, CDC42, CSF1, CDK1, SHC1, OXTR, CAMK2G, ABL2, BCL6, RTN4, NTRK2, TGFB2, APAF1, TRIM71, PTX3, MEF2C, PPARG, CPT1A, COPS8, SPHK1, TGFBR1, SNAI2, DMD, BMP2, BNIP3, KREMEN2, TNF, ATF4, ERBB4, SMN1, BCL11A, KDM4A, SRGAP2, DOCK1, PSIP1, RBBP4, COL3A1, ATF3, PRKCE, CEMIP, ZFYVE9, CERS2, FLOT1, NR1I2, CXCL10, TRAF7, CRTC1, FGFR3, SDC4, IGF1R, NCAM1, POU2F1, IRS2, SEC24D, TP53, NR1H4, AR, EIF4A1, SPIN1, BECN1, CYBB, MAP2K7, AGO1, MAP3K7, SOCS4, RUNX2, YES1, ARID1A, LEF1, CIT, BMAL1, ATF6, SOCS1, BTG2, SP7, ARNT, H2AX, TNK2, RFX6, GLI3, HDGF, MMP3, PKNOX1, ZFPM2, TP73, PRKCZ, TRAF3, PLAUR, RELA, FGFR2, ANO1, MSC, LHCGR, L1CAM, DUSP10, PKN2, NPAS3, AKT2, IFNAR1, MRE11, CALCR, BMP1, ZBTB11, UBR5, HDAC8, MYC, SFPQ, ASZ1, ERCC2, SCAI, FAS, CREG1, FGF8, MTOR, AGO4, NID1, FZD7, RHOA, MAGEA3, MET, SNX6, IL6, TNFSF12, ERBIN, GSK3B, WNK1, RICTOR, PTPN2, PICALM, LPL, BAX, KLF15, SNCA, SERPINI1, ARHGAP12, ATG7, NOD2, DUSP2, STAT5A, CDK2, TET1, AKT1, ADCY6, COL5A1, PDGFC, STAT5B, RORC, TBK1, ITGA11, ALOX5, S100A8, FGF2, SLITRK1, NR2E1, MMP9, IGFBP3, TREM2, PIK3R1, CDK8, SRF, SET, PPIB, ADAM9, SEMA4D, MN1, SMAD4, TFAP2A, SRR, SOX7, SRC, E2F2, ABCB9, FOXJ3, CAMK2D, XRCC5, PURA, PIK3CB, SDC1, CASP8, BRCA2, P4HB, SELE, KPNA4, HNRNPD, NABP1, THRB, IGF2, ENG, BRMS1, PIM1, PPM1A, FOXQ1, STK4, ERN1, DAXX

Column: mmc5.xlsx-TotalGO-Unnamed_323
Caption: Multimedia component 5
Genes (208): IRS1, KMT5A, SGPL1, LCOR, SRSF11, EYA1, HDGF, UBR5, SPRY2, PTPN14, HNRNPA1, PBX2, ABCA1, ITGB3, UPF2, DUSP10, ERBB3, TGIF1, RAB5B, GPNMB, NBN, NEDD4L, HNF4A, CENPF, RERE, IQGAP1, PTEN, WNT4, PRKCZ, S1PR1, FOXE1, DICER1, FOS, CBX4, MAF, NFATC3, TNIP2, PSMG1, ZNF493, REST, TNFSF13, KLK6, GCFC2, STAT5B, PTPN2, FGFR1, UBE2I, SOD1, HLA-G, NDRG2, PIAS3, MEN1, CYBB, HSF2, APP, PAK4, PDLIM5, NKX3-1, ACSL4, CCDC88A, CXCL2, ADCY9, CDK6, LIN28B, IL11, SIX2, CDKN1A, ALCAM, ENG, ACSL1, TLR3, RYR3, ERN1, COXFA4, HECTD2, RHO, PRDM1, RAB12, SOX6, CCN2, PRMT5, TRADD, HSPA8, BECN1, SYCP1, ZNF217, KCNH1, ING5, ACTG1, ATG16L1, HK2, MRGPRF, JAK2, FLOT1, IFNB1, PPARG, TSEN15, ATG12, LGALS9, IKBKE, BTRC, HMGCR, PDGFA, TBXT, BMPR1B, PLK1, YBX1, AGO1, PIK3CB, ERCC2, SMAD4, RAC1, SMAD3, ERBIN, QKI, SRC, CCND3, NR4A3, IL25, CSF1R, BCL2, SOCS4, ABL1, S100A9, CCNL1, PRKCD, PDGFB, PLAU, HMGB1, EIF3A, SMURF1, COL10A1, ANK3, RBFOX2, HDAC1, HRAS, IMPDH1, CCR1, MEF2A, PMEPA1, RBAK, GATA3, ERBB4, PIM1, DVL1, PTPRD, CEMIP, PGR, MASTL, FOXG1, STAT6, PSIP1, XRCC5, EGF, AGO4, MALT1, RAB11FIP2, RARB, RBL1, RAD52, ANG, FOXM1, BMAL1, BAX, BBC3, ACTB, DNM1L, TRAF3, SATB1, ZBTB11, MRPS27, ACVR1B, CAMK2D, MGMT, S100A8, NOTCH1, REL, PTPN11, BMPR2, RPL11, ULK1, ATF4, AKT1, FGF11, NR1H4, PIK3R1, EIF4A2, CCL5, CASR, SPIN1, TAF9B, HPSE, IL18, PRKDC, ITGA5, SNAI2, AURKB, PHF14, FCGR2B, BCL6, P4HB, SDC4, FGF8, HDAC8, TET1, FHIT, PIKFYVE, BID

Column: mmc5.xlsx-TotalGO-Unnamed_324
Caption: Multimedia component 5
Genes (203): EIF3A, CENPF, PRKCH, RB1, FOXQ1, ARF4, ARNT, GRB2, HMGB1, SDC4, UCP2, RORC, BRPF3, AKT1, FOXM1, TRAF6, TIAM1, KLF13, S100A9, KLF15, MAP4K4, YES1, MECP2, VDAC1, PAX3, HDAC2, TGFB2, VEGFA, IL25, CASR, IL13, MEF2D, SIRT6, PTX3, LIN7C, HSD17B1, NKD1, AGPAT2, NUMB, ROBO1, FOXJ3, KLK6, ZEB2, ING5, WEE1, CHD4, RET, MYCN, GPNMB, EIF4A2, NFKBIB, FGFR3, TBK1, SYNCRIP, HOXA1, SOX2, BID, REL, DPYD, SNX6, WNT1, DAPK3, COL1A2, MXI1, CDKN1C, ANXA1, TET1, MAFB, WNK1, EPHA5, LGALS9, BMPR1B, CCDC88A, BMF, PCNA, CDC14A, STK4, ERBB4, STAT6, FBN1, CCR6, CAMK2D, BMPR2, PAM, STX16, ESRRA, CTNNBIP1, MYB, SPHK1, BNIP3L, AGO4, DDR1, SCAI, BMAL1, NR1H3, RHOB, KMT5A, AMOT, HMGB2, INHBB, ATF4, SND1, TRAF7, ITPR1, BMP7, BTG2, SNAI3, CCL20, PDE4B, PURA, FOXC1, PSIP1, EYA1, DTL, PSME3, XPA, CAV1, DNAJA4, PAK2, HMGA2, STAT5A, IRS1, AGO1, HDAC1, BCL11A, EXOSC2, PCK1, ABL2, NKX3-1, JPH2, MYLK, ANLN, HIPK1, WWC1, CSF1R, ERN1, TGIF1, SLC26A3, NR2E1, ETS1, TGM2, PRKD1, CIAPIN1, RUNX1, CEBPB, HSF2, RBL1, STOML2, MALT1, TNFSF11, FLOT1, BDNF, STAT5B, NR5A2, VLDLR, RASGRP1, PTPN2, HMGA1, CDC40, IRF7, BMP2, ENG, MSC, TRIM68, TNK2, COX18, TGFBR1, AKT2, AMFR, WNT4, NFIA, FOXE1, RAPGEF2, FOXP3, ERBB2, ADCY9, CCL7, XRCC5, PTK2, CRIM1, FOXO3, E2F1, HDAC4, DEDD, TLR4, POLD1, CD274, HNF4G, RELA, CTNNB1, CPT1A, PRKCD, HMGCR, PCGF2, NFATC2IP, EDN1, IRF9, KLF4, ST3GAL1, SREBF1, KIT, HTR3E, FGG

Column: mmc5.xlsx-TotalGO-Unnamed_325
Caption: Multimedia component 5
Genes (210): SMAD1, ESRRA, RUNX1, SNAI3, UCP2, MPL, NR2E1, DAPK1, CD276, AGPAT2, STAT5A, MAP2K1, ATG5, NLK, DUSP2, NCOA1, THRB, ETS1, NCOA3, CDK6, PAK1, GRB2, INTS6, BCL11A, TCF7, BMPR1B, MYB, GPS1, TLR4, CDK19, DNMT3B, APOA5, SND1, IL25, MAD2L1, KLK6, DYRK1A, SMC1A, ABCB1, SDC4, PLAG1, PSME3, PADI2, RNF123, ROBO1, RBBP4, HK2, SMAD3, JUN, ITGB3, TAF9B, KIT, GNAI1, SRC, WWC1, TICAM2, PIK3R1, POU4F2, MN1, CACNB2, TNFSF12, BRAP, BMP7, DVL1, MDM4, OTUD7B, MAF, RAD50, SETDB1, PITX1, COPS5, E2F1, CAMK2G, TDG, BCL6, NKX3-1, SERPINB9, EFNA3, SPDEF, MITF, LIN28A, PTPN14, LEFTY2, HNRNPK, MEN1, RASSF2, MTDH, POLD1, KSR1, ITGA5, ATR, YOD1, NFIB, WEE1, KDM2B, XRCC2, SUFU, ABCC2, ALPK2, RBAK, ACTR2, SREBF1, MAP3K7, SMAD5, PPARA, CCND3, FAS, AXL, LGR4, FOXG1, FOXN3, IFNAR1, TGFA, GSK3B, EN2, SOCS3, MBNL2, AR, ANK3, GPNMB, FOXM1, CXCL10, NFATC2IP, SMAD4, STAT3, PRKCD, ARPC5, SNX19, NCAM1, AGO1, FGB, RASSF1, PTP4A3, TBCA, TGFBR2, PRKCB, MCL1, DUSP10, CCR1, THSD7A, KLF4, RAC1, EYA1, PBX3, MMP16, JAK1, GIT1, NR4A2, HIF1A, PER1, SEMA4D, SOCS2, JARID2, SOX2, ZNF254, PRKCH, GNAI2, PAK4, HDAC8, MTA1, ANXA2, PAK2, RHOA, LATS2, MALT1, MXD1, PDGFC, FOXC1, POMC, CAMK2D, SMARCA4, HDAC1, NFAT5, NRP2, NODAL, SIVA1, RBL1, HDAC2, ACSL4, FOS, IGF2BP1, PSAP, TGIF2, CPEB3, NCOR1, SRGAP2, LRIF1, DICER1, HMGB2, CTBP1, TAB2, SPRY2, WT1, HRAS, HSPA8, TBXT, MEIS1, RNF43, DKK1, SLC2A1, ALK, CENPF, FAF1, CHD9, HSPA1B, IKBKE, MAFB, SDHD, FGG, IMPDH2

Column: mmc5.xlsx-TotalGO-Unnamed_326
Caption: Multimedia component 5
Genes (207): TLR4, CARM1, FBXW7, PIM1, AR, MTDH, PCBP2, WNK1, FMR1, MITF, DUSP10, DNMT3B, TNFRSF11A, CDH2, PIK3C2A, RORC, DAB2, BUB1, SOD1, SOX2, S1PR1, MXI1, RAD23B, FGF2, SNCG, RBBP4, MECOM, ETS1, HDAC1, FOXO1, MAPK7, TGFB2, IL17RB, TNFSF13, FOXO4, DEFB1, CAPRIN1, PPARA, PPM1D, RNF2, GSK3B, UBQLN1, KLF15, SAP30L, DKK1, BCL7A, WWP1, PRKCB, HNRNPD, PPP1CC, BMP1, AGO1, AMFR, NRF1, ZFP36, PBX3, SATB2, UBE2I, FGF11, KIF26B, RAN, HNF4A, VLDLR, FOXC1, FAF1, SEL1L, TET1, BTG2, LGR4, PTCH1, CAV1, BAMBI, KDM5B, BIRC5, INSIG1, TP73, IKBKE, BRAP, PROX1, TRAF6, WEE1, MAP3K1, SPRY2, ECM1, HNRNPA1, ALOX5, FZD3, RUNX2, STK11, NPAT, EYA1, SLC2A1, CLU, SRF, NFAT5, NFIB, VEGFA, SPDEF, MAD2L1, SNAI2, SET, PSMD9, RNF43, CIT, CCR6, NOD2, HRAS, CERS2, BMP2, PDLIM5, HSPG2, PRKAR1A, ANLN, MCL1, NFATC2IP, BRMS1, PIK3CB, ADAR, MTTP, PKIA, WNT1, GRB2, NCSTN, RAB15, HOXB3, PRKAA1, SYK, HSPA8, MAP3K5, PCK1, RFX6, ING5, PRDM1, RPS6KA4, SSX2IP, GDNF, STK4, PRMT5, RICTOR, ILF3, SMAD4, PDGFC, PKNOX1, TREM2, CPEB2, NKX3-1, HOXA1, CDK3, FGFR3, BECN1, ATAD2, SIVA1, CDK1, SLC11A2, FSTL1, LIN28A, IRF7, RAB23, SLC34A2, FBN2, PIK3CD, ANK2, ALDH5A1, SOCS1, ABCB1, CREB1, ITPR1, SP1, EZH2, NR4A3, PIM3, HPSE, YES1, ANGPTL4, BMPR1A, MTA1, TEX261, NPAS3, DNAJA4, IRF4, PRKCE, SNCA, TRIM24, SPRED2, SLITRK1, PPM1A, HIPK1, DR1, BMAL1, AGO4, RAC1, LDLR, RUNX3, IFI27, TAF9B, ALK, ILK, CHD4, IARS1, MTPN, FOXG1, PTPRO, TGIF2, GATA3, KDM4A, SRC, BTRC

Column: mmc5.xlsx-TotalGO-Unnamed_327
Caption: Multimedia component 5
Genes (202): ATF3, TTF1, RICTOR, ILK, ADRB1, NRF1, CAV1, HIF1A, PTP4A3, COPS8, WNT4, BCL2L1, DAXX, CDX2, CCNL1, MRE11, NCOA1, FSTL1, STK40, TBK1, MAP4K4, TP73, BACH1, IRS2, PRDM1, TNFSF12, TGM2, RAB23, KCNH1, MYC, MAP2K3, PIK3CG, SNCA, IER2, MALT1, ATR, IRF7, PLAUR, TOB2, SGPL1, ALCAM, CD276, STK11, FGF7, NF1, IL6, NFKBIB, ETS1, NOS3, MDM4, NTRK3, ABCB9, DNMT1, TLR3, NFATC2IP, SETD2, SPDEF, FGFR2, DTL, PRDX6, CCL5, KLF11, SRC, POU4F2, DOCK3, TAF9B, GATA6, LIN28A, TAB2, ESR1, EPHA5, ROCK1, APAF1, SOCS1, DVL1, DAB2, HNRNPA1, SMAD1, PSAP, PKN2, MAF, NBN, SNX19, TCF7L1, CD40, CLU, MICA, ZNF217, SHC1, HDAC1, TRIM24, SKI, ILF3, MYADM, EIF3A, RASAL2, FGA, HK2, TLE4, DEFB4B, FOXC1, CENPF, CASP3, PDCD10, CEBPB, BRAP, IRF5, IRF9, RAB18, PIK3CB, SLC16A1, JAK3, TLR4, PAK4, IL11, ATM, SPHK1, PRKAR1A, ALK, IRF4, RBBP4, RELA, GIT1, HMGB2, MEF2D, ERBB4, NR1H4, SFPQ, PRPS1, PPP2R2A, TFAP2A, TCF7, PRKCH, GSK3B, MAPK8, FOS, MYCBP, RAD21, PRKG1, EIF4A1, PICALM, RERE, FOXP1, ING1, ARID1A, EDN1, GATA3, FOXO3, IL32, MEN1, BAX, UPF2, SPRED2, ATG4A, FADD, RAN, LAMP1, SREBF1, CPEB3, TRAF3, SMC1A, DNMT3A, MAGI2, HOXA1, POLE3, CKAP5, TRAK1, SMAD4, DR1, BMPR2, GRM4, C1QTNF9, TGFB2, RBL1, NRAS, HSPA8, ACKR3, RPS6KA4, SYK, UBE2N, CDKN2A, SYNCRIP, CTNNB1, FOXO4, NFIB, SDC4, ARIH2, ADCY9, NFATC3, MYB, MEF2C, PIK3CD, TGIF1, IL6R, SHANK2, DHFR, LHCGR, FOXN3, TGFBR1, ZIC3, COL5A2, CTBP1

Column: mmc5.xlsx-TotalGO-Unnamed_328
Caption: Multimedia component 5
Genes (203): KLF4, PPP1CC, FHIP2B, TGIF1, RHO, UHRF1, SPDEF, ANXA1, LIN28A, FMR1, BCL6, APOA5, FBN1, FASLG, NEDD4L, DNMT1, H2AX, ELMO2, CENPF, TBCA, PAK2, CDK1, SKI, PIM1, ACVR1B, ARF4, ESR2, GSK3B, NPC1, TYMS, ZBTB11, GNAI2, BCL11A, CAMK2D, TNIP2, PRKCZ, SETDB1, DNAJB11, IGF2, TP53BP2, ITCH, IL6, CPT1A, DRD1, RARB, CDK3, TTF1, PRKD1, ITGA6, STOML2, RAB14, RNF2, SOX2, KDM3A, ID1, FOXM1, AGPAT2, BCL2L11, ACTG1, E2F6, FEN1, E2F1, DAPK3, NR1H3, PRP4K, CCN5, LCOR, ZFYVE9, TGIF2, CACNB2, ABL1, ITPR1, CTBP1, INPP5F, EI24, WT1, PGR, CCL5, STAT5B, VLDLR, SOX7, HUWE1, TP73, PPP2R2A, MAP3K12, IGFBP3, ADCY9, AXIN2, RBAK, TOMM20, TIMP3, RPTOR, HDAC6, PRKAR1A, MAD2L1, IRF4, TFF1, SCO2, UPF2, CDC42, MUC1, SECISBP2, YBX1, ARPC5, CXCL10, TCF7, SH2B1, EZH2, PHF14, PROX1, MED13, SFRP4, BMF, SIVA1, PTK2B, PRDX3, TLR3, SERPINI1, SLC33A1, FOXN3, TET1, PCDH9, INSIG1, ZEB2, TRIM24, SP1, ESR1, TRAF6, EDN1, PTPN11, RHOB, RAB10, SUFU, SOCS3, IRF5, TBK1, LRIF1, RAB5A, ATG12, IFNB1, GNAI3, CTNNB1, TJP1, RPL11, HDAC4, SRC, TNF, TAB3, DAXX, IRF2, MEF2C, CAV1, PROP1, BNIP2, FZD3, DYRK2, TRPS1, FOXQ1, POLE3, PAX6, FOXO4, BMP7, SGPL1, IKBKB, MMP9, FOXO1, PPARG, HOXA9, BRCA1, ATG2B, PIK3C2A, MAGEA3, MET, TSPYL2, CDX2, AKT2, NEFL, PRKDC, INPP5D, PRKCH, UBE2C, SPRY1, EN2, REL, EPHA2, MAP3K7, GJA1, MYD88, SCAI, KDM5B, TGFBR1, SNAI3, MAFB, ROS1, MEF2A, HDAC1, ACTB, ONECUT2, CACNB3, IRS2, CXCL2, NR1H4, CRKL

Column: mmc5.xlsx-TotalGO-Unnamed_329
Caption: Multimedia component 5
Genes (206): SPHK1, DNM1L, RNASEL, MGMT, PAX6, ACTR2, MAP3K12, BID, STAT5A, TRIM32, SRC, ARL6IP5, DAXX, SOCS6, PGR, RICTOR, CALCR, PTPN9, SRGAP2, CDK8, HDAC8, APOA5, POU2F1, MBNL3, EGLN1, TP53, CERS2, EYA1, MTOR, ADCY6, KLF4, ZNF248, GSK3B, AMFR, MPL, TBXT, DTL, DICER1, APAF1, TP53INP1, CCNL1, NR5A2, LHCGR, SYCP1, CHRM1, FBXO11, DYRK2, EIF4A2, SPDEF, CDX2, PRKCD, HNRNPU, SOD3, PAM, ERBB4, COL4A1, PTPN11, PSME3, NCOR2, MYLIP, IL10, TP63, AXL, STOML2, SPIN1, FOXO3, FGF8, ELOVL1, VAMP2, NCOA3, PPARG, SND1, FOXJ3, E2F6, MAP2K7, LLGL1, SP1, FOXO4, CASP8, EMSY, MEIS1, AGO4, STK11, HSPA1B, PTCH1, HMGCR, HRAS, FOXQ1, CREB1, TLR4, IL25, HMGB2, NET1, IGF1, EPHA5, ABL1, CCR6, PDCD10, IGF1R, FRZB, HNRNPD, NR3C2, HNRNPK, TET1, STAT3, EZH2, NR1H4, NR4A3, SPRED2, DR1, DDR1, NR1H3, CDK6, AR, ZBTB4, PKNOX1, BMP2, FOXG1, BNIP3L, RPL11, TAB2, INPP5D, XPA, IRF7, TFAP2A, PRDX6, MYB, ATR, BRD7, HOXD8, XRCC5, RAB27A, HOMEZ, LGALS9, FGA, HSPA8, PPP2R5E, NOS3, HOXA9, FGFR1, CNR1, IL17A, MDM4, SIRT7, EDN1, HUWE1, TCF4, RAB11FIP1, MAGEA2, RXRA, SOCS3, ETS2, EIF4G1, MYL9, CARM1, FBXW7, TRIM24, SNAI3, TNFAIP3, DOCK3, POSTN, NCSTN, HDAC1, ARID1A, CAMK2D, NR4A2, CRTC1, PRKCZ, ARF4, SATB1, MEF2C, METTL3, PMEPA1, RAX, RBL1, BMPR2, GRM4, PATZ1, SIVA1, MCL1, FBN1, SKI, ALCAM, MEF2A, PIAS3, CCL5, SLC2A1, WNT4, ZFP36, HDAC6, PDGFB, HIF1A, TXNIP, GPC3, CD274, ZNF254, ENG, HTR1B, NFIA, ACSL4, BSG, GREM1, GDF5, TET3, CREG1, RABEP1

Column: mmc5.xlsx-TotalGO-Unnamed_330
Caption: Multimedia component 5
Genes (207): AURKB, RAD50, HMGB1, KDM4A, TCEAL1, TBK1, JAK2, PTGS2, IFNB1, IQGAP1, NR1H3, KCNH1, STK11, CCL7, HDAC9, INHBB, MYCBP, PDGFA, HMGA2, MAP2K1, SP1, RPIA, CLU, ERBB4, HRAS, CTBP1, MASTL, ELMO2, ARF4, TRAF7, CREBZF, TRIM8, FOS, MAOA, RASAL2, ARID1A, MAD2L1, PLAG1, DAXX, GPS1, ZFPM2, ATR, TWF1, NEFL, CTNNB1, GADD45A, ZNF254, CBX4, NRAS, PRKDC, PRKG1, BCL2L11, RAB14, MAP3K7, DNM1L, EIF4A2, ILF3, CDKN2A, BMPR2, MAP3K9, HSPG2, ARID2, PTPN2, LZTS1, SLC22A7, CTHRC1, AKT1, RDX, NF1, ITGA9, HDAC8, VEGFA, SLC16A1, ESR2, TIMP3, VIM, SAP30L, VAV3, FZD5, CHRM1, CASP8AP2, STK4, DNMT3B, ZNF83, NR4A3, DYRK2, FHIT, ANLN, SYK, TET1, CTNND1, KDM5B, TLR4, TFAM, SRCIN1, TDG, DVL1, RASSF1, FLOT1, POLE3, PTHLH, ATF3, BAX, CAPRIN1, DAPK1, MTTP, LIN28A, SERPINB5, TLR3, MAPK8, MAP2K7, SNCA, MCM3, SRSF11, CXCR4, CHUK, PGR, JUN, HOXA1, WWC1, SIRT7, FRZB, CREB1, CACNA1C, PADI2, RPL11, FOXO4, MAFB, PRKAR1A, PEA15, INSIG1, KLF4, PTPN11, GAS1, PTGER4, OTUD7B, PDGFB, FBN1, RASSF2, PPM1D, GLI3, RORC, HMGCR, CHD4, GPM6B, ANO1, HLA-G, SMARCD1, FOXM1, NPNT, MMP14, PAM, CCNA2, TRAF6, PRKCD, FUT4, TNIP2, SREBF1, MEF2C, KPNA4, MECP2, RBL1, DUSP10, CDKN1A, PIK3C2B, UHRF1, HDAC6, PTX3, TCF7L1, SERPINB9, HIPK1, TBXT, REL, IMPA1, KIT, IKBKE, IMPDH2, RNF2, SLC26A3, CDK8, MECOM, CREB5, WNT1, SIAH1, FMR1, PTK2, JARID2, FASTK, HMGA1, TOPORS, TP73, ILK, TNFSF11, ING5, ANGPTL4, AR, PRKCZ, CAV1, AIP, TEX261, RAB12, DMTF1, FOXP3, POSTN, PURA, BCL2, FGFR3

Column: mmc5.xlsx-TotalGO-Unnamed_331
Caption: Multimedia component 5
Genes (199): SIRT7, CAMK2G, AGO1, NKD1, MEF2C, TAB3, FGB, MICA, MYB, PDCD10, BTK, MAP3K9, CAMK2D, ARHGEF2, CREB1, DKK1, ACKR3, HNRNPK, MGST2, SGPP2, INHBB, TNFSF11, MASTL, TRAK1, NR0B1, ITPR1, PRKCE, IL17RB, SKP2, ITGB3, KLF4, PTPN11, SH2B1, SRC, SDHD, PRKCH, RELA, YAP1, RAB23, PDCD4, TP53INP1, PSMD9, PTGS2, GREM1, PRDX3, DNMT3A, STAT5B, EYA1, ZNRF3, RAB18, PATZ1, ITGB1, SPDEF, BRCA1, YES1, XIAP, SNX19, ANXA2, POLR1H, SATB2, NR1I2, LRIF1, NRAS, MSLN, PPP2R2A, COMMD1, EIF4A1, KLF13, MET, TBK1, BMPR2, PLAU, PRPS1, LATS2, IMPA1, RUNX3, BNIP3L, HOXA10, ABCC2, LIN28A, CTHRC1, PTK2B, TGFBR2, NKX3-1, CSNK1A1, ULBP2, RNF2, ESR1, PAPPA, KLF11, FGFR1, PEA15, PSAP, RNASEL, SERPINH1, TGFBR1, IL6, ERBB2, TGFB2, GRIA2, KIT, TLR4, DAXX, NEO1, RERE, NRF1, ACVR1B, GDNF, RAB11FIP1, MAF, FOXQ1, BIRC5, IL6R, HDAC1, DICER1, GRB2, FGF8, DNM1L, LZTS1, STAT1, MYLIP, BCL2, JPH2, MCC, KPNA4, SPP1, FOXP3, PDE4B, HMGB1, SMAD3, TRIM71, COL5A2, UBQLN1, CXCL8, RAB11FIP2, NR4A2, PAK2, SFPQ, AKT1, GJA1, SMARCA4, MED13, RHOB, SMAD4, SAP30L, WWP1, COL5A3, NET1, ITCH, PKN2, SPRED1, FOXN3, LCOR, CARM1, RAX, NTN4, PLAG1, LIN28B, BCL2L1, TTK, ZFP36, RBL1, CREG1, CLDN1, YOD1, FRZB, NR1H3, LCORL, SKI, ACTB, EPHA2, TACC1, PA2G4, CCR1, FOXO1, RUNX2, NTRK3, PBRM1, COPS5, E2F1, TFF1, MITF, DRD1, RAD21, HNF4A, NPAS3, FBN1, FGFR2, SOX2, CCL7, FOXO4, ESR2, AR, BTG2, TCF12, TRAF6, BMP2, CDK2, TLR7

Column: mmc5.xlsx-TotalGO-Unnamed_332
Caption: Multimedia component 5
Genes (202): CCR6, RICTOR, PTPN11, MRE11, GSTP1, JAK1, TAB2, CDK3, MECP2, CCNG1, LLGL1, ZNRF3, FASLG, LIN28A, BMP2, NR1H3, IL12A, CTNNB1, BCL2L11, ADCY9, MITF, DOCK1, EFNA3, PDGFC, PER1, SFPQ, GNAI1, ZNFX1, TGIF2, COPS5, HDAC9, PPM1A, UHRF1, TCF4, FMR1, ADAM12, CAPRIN1, UPF2, JAZF1, ENG, AXIN2, RAD21, AQP4, CASP8, ERBB3, PRKAA1, FGF8, E2F1, BMPR2, YWHAG, TCF12, METTL3, ALK, SPRY2, IFNAR1, TBXT, RPL11, CKB, NFKBIB, MXI1, RPS7, MEIS1, PIK3C2A, EGFR, FSTL1, ARID2, AR, PRMT5, NUMB, CDK1, MYC, TYMS, PRKCH, CLDN1, IFNB1, RAB11FIP1, DMD, YAP1, BTK, ING5, SCO2, LOXL2, RNF2, JMY, YBX1, PRKAR1A, NKX3-1, ZNF217, JPH2, RET, FOXO3, GOLT1A, TRPS1, NFIA, UGT2B15, VAMP2, MTHFR, PTK2, ATF4, HOMEZ, RAB5A, SRC, PIAS3, POLE3, TCF7, PIK3CB, BCL6, SHC1, TRADD, IRAK1, SRCIN1, NCOR1, MBNL3, FZD3, APOA5, TET1, CACNA1C, BDNF, FGFR2, ALOX5, TLR4, TLR7, TGFBR1, ABCB9, CARM1, PRKCD, KLF15, PAPPA, RAB10, ID1, MAP3K14, PRKD1, PTPN14, ERCC2, CD44, BRMS1, KLF4, CASR, FOXC1, HOXA9, NR1I2, SP1, NAV3, RXRA, HK2, MAP2K1, GDNF, PLAG1, FOXO4, TAF9B, JAK3, NOS3, DUSP2, DR1, INHBB, ERBB4, FOS, ITGB3, EPHA5, HIVEP2, MAFB, RPTOR, ITGA6, DAXX, FADD, BMP6, RAD23B, DVL1, HIF3A, SMAD3, MAP3K5, AKT1, BACH1, GRM4, PCNA, XPA, PRKCE, DYRK1A, SLC26A3, ULK1, ZFP42, LDLR, GATA3, ANK2, WT1, PKNOX1, HIPK1, HDAC2, TBK1, PSME3, SLIT3, STAT5A, PRKCZ, ZFP36, ICAM1, VEGFA, INPP5F, LCORL, ATF3, ING1, ZEB1, PGR

Column: mmc5.xlsx-TotalGO-Unnamed_333
Caption: Multimedia component 5
Genes (204): TAF10, SERPINB9, AR, ALK, RFX6, PKN2, SOD1, BMPR2, NTN4, NCOA3, FOXP1, ATR, RORC, POU2F1, STOML2, GDNF, HMGB2, ITGA5, EN2, SPDEF, WNT3A, RAB14, FOXO4, FAS, AKT1, LIN28A, CTNNB1, NCSTN, IGFBP3, DDIT4, COMMD1, SRSF11, TREM2, BECN1, BMP7, AKT2, CTNND1, SMARCA4, FCGR2B, IL18, TP73, CARM1, KLF4, HSPG2, INPP5J, PER1, TAX1BP1, FOS, PIK3CG, PICALM, PDGFB, FOXC1, UHRF1, XIAP, FOXP3, PTK2, DVL1, JAK3, PPARGC1A, LOXL2, PDCD10, TEX261, TET1, SIRT7, RB1, IGF1, HNRNPU, SUFU, NEO1, TGFBR1, DNAJB11, BUB1, POLR1H, TRIM24, GAS1, PTGS2, HSPA8, CDK16, ATG12, TNFSF11, SPRY2, MALT1, FOXO1, TNKS2, WNT4, CCN1, BMAL1, MAP2K7, WT1, VEGFC, SAP30L, ARL6IP5, FOXJ3, SIVA1, FGFR2, NR3C2, EDN1, TNFAIP3, SLIT3, CASP8AP2, SLC16A1, PIK3CB, IRF5, GDF5, PBX3, KSR1, ROS1, CHRM1, RAD23B, MYB, JUNB, MAP3K12, SOX2, CDK3, ACTB, SELE, NR1I2, NR2E1, GNAI2, MAGI2, BMP2, NPNT, CLTC, ILK, NR4A2, FSTL1, MITF, APOA5, POR, DOCK3, LDLR, WNT1, BTK, FGA, CCNL1, ZBTB11, CRTC1, CD8A, FOXM1, CCL5, TLR7, ING5, ZEB2, SPP1, FASTK, PBX2, RABEP1, SOX7, NF1, IGF2, MYC, CREG1, TGIF1, PHLPP2, PIK3CD, LGALS9, CLU, ERCC2, MTOR, MTA1, MACC1, ZNF248, GPM6B, ANAPC1, AMFR, FOXN3, HADHB, ZNF513, PAX3, MAP4K4, BAP1, TSPYL2, DHFR, ANXA2, IMPDH2, FASLG, CLOCK, TGFA, LIMK1, DNAJC27, CDH2, TIA1, XPA, CHD9, TAB3, PDLIM7, PIK3R1, TCF7, TP53INP1, DTL, TLR3, CSF1, MTPN, LCOR, MEN1, NFATC2IP, GABARAPL1, CARD10, S100B, WNK1, AGO1, TRADD, GRM4, VAV3
